Source: Rummagene, which extracts columns of genes from supplementary tables. Genes are given as human symbols even where the study used another organism, and not in the table's order.

Genes (27): CALD1, CD151, CDH13, COL6A2, CRYAB, CSRP1, DSTN, GJA1, GSN, IGFBP5, ITGA10, ITGB5, MFGE8, MRTFB, MYH11, NEXN, PALLD, PDGFRB, PDLIM7, PRELP, RAMP1, S100A4, SLC25A48, TAGLN, TPM2, VASP, VCAN
Column: mmc3.xls-ST2B-ensembl_gene_id; mmc3.xls-ST2B-symbol
Caption: transcriptome data set across 7 different brain regions using a bulk RNA-seq data set (**Table S2**)  Table S2. Gene expression analysis, related to Figure 1

Genes (28): ADIRF, CALD1, CD151, CDH13, COL6A2, CRYAB, CSRP1, DSTN, GJA1, GSN, ICAM2, IGFBP2, ITGA10, ITGB5, LTBP3, MFGE8, MRTFB, MYH10, PDGFRB, PDLIM7, PRELP, RAMP1, S100A4, SLC25A48, SMTN, TLN1, VASP, VCAN
Column: mmc2.xls-ST1B-Ensembl_ID; mmc2.xls-ST1B-Symbol
Caption: also found to be upregulated in brains of patients with AD (Figure 1A and **Table S1**)  Table S1. Gene expression analysis, related to Figure 1

Paper: PMC8417400
